Paper: PMC6235015 (part 3 of 4)
Source: Rummagene, which extracts columns of genes from supplementary tables. Genes are given as human symbols even where the study used another organism, and not in the table's order.

Column: oncotarget-09-35676-s002.xlsx-GMM_class_membership-Unnamed_6
Caption: In particular, TXNIP was the top outlier in our ovarian cancer cell line (HEYA8, **Supplementary Table 1**)
Genes (851): AATF, ABCB10, ABCC3, ABCC4, ABHD10, ACACA, ACAT1, ACER3, ACOT9, ACTL6A, ACYP1, ADAMTS1, ADAMTS6, ADAP1, ADCY3, ADGRG1, ADK, AEBP2, AFAP1L1, AFF3, AGPS, AGTPBP1, AK2, AKR1C3, AKR1C4, AKT1, ALDH3A2, ALG10B, ALG8, ALYREF, ANAPC13, ANAPC4, ANKRD36B, ANKRD9, ANP32B, ANTXR2, AOX1, AP1B1, AP1S1, AP3B1, APCDD1L, APIP, APOLD1, APPBP2, ARF3, ARHGAP11B, ARHGAP21, ARHGAP33, ARHGEF10, ARHGEF6, ARL4C, ARL6IP1, ARV1, ATAD3A, ATG5, ATP2B4, ATP2C1, ATP5MC1, ATP6V0A1, ATRIP, AUH, AXL, B4GALT7, BAIAP2L2, BARD1, BBS10, BCAR3, BCHE, BCKDK, BCL2L12, BIRC6, BIVM, BLM, BLOC1S1, BRD3, BRD8, BRI3BP, BTG3, BUB1B, BUB3, C2CD2, C6, CAD, CALM3, CAP2, CARD8, CASP1, CAVIN3, CBX1, CBX5, CCDC15, CCDC24, CCDC34, CCDC77, CCDC88C, CCNA1, CCND3, CCNE1, CCP110, CD44, CD59, CD70, CDC23, CDC25A, CDC25B, CDC25C, CDC50A, CDC7, CDCA2, CDCA4, CDK2, CDK4, CENPI, CENPL, CENPM, CENPN, CENPP, CENPQ, CENPU, CEP192, CEP295, CEP44, CEP70, CEP78, CERS6, CFAP97, CHAF1A, CHAMP1, CHCHD4, CHEK1, CHTF18, CHURC1, CIP2A, CKAP2, CKAP5, CKLF, CKS2, CLCN7, CLEC11A, CLGN, CLMP, CLN5, CMC1, CNN3, CNOT9, CNTRL, COA3, COBLL1, COL17A1, COL4A1, COL6A1, COLGALT1, COPS6, COQ2, COQ3, COQ5, CPAP, CPSF3, CPVL, CSE1L, CSTF3, CTCFL, CTSB, CTSV, CTTN, CTXN1, CUEDC1, CXXC5, CYB5B, CYP26B1, CYTH1, DAG1, DARS2, DCBLD2, DCDC2, DCK, DCTPP1, DCUN1D5, DDX39A, DDX46, DENND1A, DEPDC1, DEPDC1B, DERA, DHFR, DIAPH3, DIS3L, DLD, DNAAF10, DNAJB1, DNAJC9, DNER, DOCK10, DOCK7, DONSON, DPAGT1, DPH6, DPY19L1, DPYSL3, DR1, DSN1, DUS2, DUS4L, DUT, DYNC2H1, DYNC2I2, E2F7, ECI2, ECSCR, EEF1E1, EEF2K, EGR1, EIF2B5, EIF4G3, EIPR1, ELK3, EMC9, EMG1, EMP3, ENOPH1, ENOSF1, EP400, EPB41L2, EPDR1, EPHX4, ERCC6L, ERI1, ESPL1, EVL, EXO1, EXOSC10, EXOSC2, EXOSC8, EXOSC9, EZR, FAABTP, FADS1, FAF1, FAM171A1, FAM81A, FANCE, FANCL, FAR2, FARS2, FBXL20, FBXO45, FEZ2, FH, FHL2, FJX1, FKBP3, FKBP5, FLRT2, FMNL2, FN3KRP, FOS, FOXJ2, FOXO4, FOXRED1, FTH1, G2E3, GABBR2, GALK1, GANAB, GAS2L3, GATB, GCN1, GEMIN6, GGH, GINS3, GLI3, GLIPR2, GMDS, GMNN, GMPS, GNG11, GOLIM4, GOT2, GPD1L, GPR180, GPR68, GPRIN1, GRSF1, GSS, GTF2E1, GTSE1, H2AC6, H2AX, H2BC11, H2BC12, H3-3A, HACD3, HACL1, HADH, HASPIN, HAT1, HAUS1, HAUS7, HAUS8, HCFC1, HDDC3, HDGF, HDGFL3, HEATR1, HELLS, HHEX, HIGD1A, HIPK2, HIRIP3, HLTF, HMBS, HMGB1, HMGB3, HMGN1, HMGN5, HNRNPA1, HNRNPA2B1, HNRNPC, HNRNPD, HNRNPH1, HNRNPH3, HNRNPL, HNRNPM, HNRNPR, HNRNPUL2, HOMER3, HPRT1, HPS3, HSPA1B, HTATIP2, HTRA1, HYLS1, ID1, IDH2, IL13RA2, IL7R, ILF3, IMPA2, INCENP, IPO11, IPO9, IRAK1, ITFG1, ITGAE, ITGB3, ITGB3BP, ITPK1, IVNS1ABP, JADE2, KAT2B, KBTBD11, KCNK3, KCTD12, KCTD9, KDM2B, KHDRBS1, KIAA0586, KIAA1217, KIF18A, KIF23, KIFAP3, KLC1, KLHL22, KLHL35, KLHL5, KLHL9, KPNA2, KRCC1, KRT10, LACTB2, LAS1L, LHFPL6, LIG1, LIN9, LMBR1, LMNB2, LPXN, LRBA, LRP8, LRRC20, LRRC42, LRRFIP2, LSM2, LSM3, LSM4, LSM5, LTBP2, LYPLA1, LYRM2, LYRM7, MAFB, MALL, MAP2K2, MAP3K14, MAP3K20, MAPK13, MAPKAP1, MARCKS, MASTL, MAT2A, MC1R, MCM7, MCM8, MCOLN2, MCTS1, MCUB, ME1, ME2, MED24, MED30, METTL3, METTL5, MFSD1, MGST1, MINDY3, MIPEP, MIX23, MKI67, MLH1, MLLT6, MND1, MNS1, MOB3A, MOCOS, MPHOSPH9, MPP4, MPRIP, MRPL19, MRPL37, MRPL42, MRPL52, MRPS28, MSH6, MSRA, MTA3, MTBP, MTCP1, MTFR2, MTHFD1, MUS81, MXD4, MYBL1, MYEOV, MYO1B, NAA15, NAA50, NAP1L4, NASP, NAV3, NBAS, NBL1, NCAPD3, NCAPG2, NCEH1, NDC1, NDST1, NDUFB7, NEIL2, NEIL3, NEK6, NEMP1, NET1, NETO2, NIBAN1, NIF3L1, NIPSNAP1, NLGN1, NME4, NMRAL1, NMT1, NMU, NOC3L, NPAS2, NQO1, NR1D2, NR2F2, NRIP3, NRP1, NSMCE2, NSMCE4A, NT5DC2, NUDCD2, NUDT1, NUDT2, NUDT21, NUP107, NUP155, NUP205, NUP35, NUP37, NUP43, NUP85, NUP88, NUP93, OAZ2, ODAD2, ORC2, ORC3, OSTF1, OXCT1, OXSR1, PAAF1, PABIR2, PABPC1L, PACSIN3, PAFAH1B1, PAICS, PAK1, PAM16, PAQR8, PARN, PARP1, PARP2, PARP4, PBX3, PCCB, PCED1B, PCID2, PCNT, PCOLCE2, PDE2A, PDHB, PDIA6, PDS5A, PELP1, PER2, PEX11B, PFAS, PFDN6, PFN1, PFN2, PGM2, PGRMC2, PGS1, PHETA1, PHF19, PHF20, PIF1, PIGC, PIGK, PIGM, PIGU, PIK3R2, PIR, PKIA, PKM, PKN3, PLCE1, PLCXD1, PLD6, PLEK2, PLXNA1, PM20D2, PNKP, PNN, POGLUT3, POLA1, POLD1, POLE, POLE4, POLR1D, POLR3G, POLR3K, POTEF, PPAT, PPIC, PPIH, PPM1G, PPP2R5C, PPWD1, PRDX3, PRELID1, PREX1, PRICKLE2, PRIM2, PRKDC, PRMT3, PRPS1, PRPS2, PRSS23, PSIP1, PSMC3, PSMC3IP, PSMD10, PSMD2, PSME4, PSMG1, PSMG4, PSRC1, PTGFRN, PTK2, PTPRG, PYCR3, RAB11A, RABL3, RACGAP1, RAD21, RAD23B, RAD51C, RAD54B, RAD54L, RAI14, RALY, RAN, RANBP1, RAPGEF3, RBBP7, RBMX, RBPMS2, RCC2, RDX, REEP5, RFC1, RFC3, RFC5, RFWD3, RFX5, RGMB, RGS4, RHEB, RHOF, RIMKLB, RING1, RMI1, RNASEH2A, RNASEH2B, RNF113A, RNF213, RNF26, RPA1, RPA2, RPA3, RPL8, RPUSD3, RRP7A, RSRC1, RSU1, RTN4IP1, RTTN, RUMY2, RUMY4, RUVBL1, RXRA, S100A13, S100A3, SAAL1, SACS, SAE1, SAMD9, SAP30, SCARB1, SCG5, SCLT1, SDHAF3, SEC62, SEPHS1, SERPINE1, SERPINE2, SERTAD4, SF3A3, SF3B1, SGO1, SGO2, SH2B3, SH3GL3, SH3KBP1, SH3PXD2A, SH3RF2, SHISA2, SIGMAR1, SIVA1, SKA1, SKA2, SKP2, SLAMF7, SLBP, SLC20A1, SLC25A12, SLC27A3, SLC29A1, SLC2A4RG, SLC35A1, SLC35B3, SLC37A4, SLC7A1, SLC7A5, SLF1, SLFN11, SLITRK5, SLX4, SMAD6, SMARCA4, SMC2, SMC3, SMIM11, SNAPIN, SNRPG, SNX2, SNX27, SOCS1, SOCS2, SOX9, SPA17, SPAG5, SPC25, SPDL1, SPIN4, SPP1, SPTBN1, SQSTM1, SRBD1, SRGAP1, SRGN, SRPX, SRSF1, SRSF7, STAG1, STIL, STK4, STMN1, STRBP, STX4, STYXL1, SUCLA2, SULF2, SUMO3, SUPT16H, SUV39H1, SYNCRIP, SYNJ2, SYNJ2BP, SYTL4, TAF1B, TARDBP, TBC1D14, TBC1D31, TBC1D9B, TBCB, TBCD, TCEAL3, TCF12, TDP1, TFAP2C, TFDP1, TFPI2, TGFBI, TGFBR2, THAP10, THBD, THOC3, TIPE1, TIPIN, TJP2, TM7SF3, TM9SF3, TMBIM4, TMEM131, TMEM14A, TMEM14B, TMEM181, TMEM200A, TMEM218, TMEM237, TMEM54, TMEM60, TMEM9, TMEM97, TMEM98, TNFRSF1A, TOMM34, TOMM6, TOPBP1, TPST1, TRIM55, TRIOBP, TRMT5, TRPM2, TSEN2, TSPAN9, TTC27, TTF2, TTLL12, TTLL5, TTYH3, TUBA1A, TUBA1B, TUBA1C, TUBA3D, TUBA4A, TUBB, TUBB4B, TUBB6, TUBG1, TUG1, TXNRD1, TYMS, UAP1, UBA6, UBAP2L, UBE2Q2, UBR7, UCHL1, UCHL3, UCHL5, UIMC1, USP1, USP13, USP24, USP48, UTP18, VAMP4, VAMP8, VEPH1, VKORC1L1, VOPP1, VPS25, VPS29, VRK1, WDR36, WDR70, WDR76, WDSUB1, WEE1, WFS1, WNT5A, XDH, XPO1, XPO5, XPO7, XRCC3, XRCC5, YAP1, YEATS4, YES1, YWHAH, ZBTB42, ZC3H12C, ZC3H4, ZFP90, ZFPM2, ZFYVE26, ZMIZ1, ZNF106, ZNF280D, ZNF428, ZNF511, ZNF512, ZNF544, ZSWIM7, ZWILCH, ZWINT

Column: oncotarget-09-35676-s002.xlsx-GMM_class_membership-Unnamed_7
Caption: In particular, TXNIP was the top outlier in our ovarian cancer cell line (HEYA8, **Supplementary Table 1**)
Genes (1524): AACS, AADAC, AASDHPPT, ABCA1, ABCB9, ABHD17B, ABHD5, ABHD6, ABI2, ABRAXAS2, ACAA1, ACACB, ACAD8, ACAP2, ACBD4, ACBD7, ACIN1, ACOT4, ACSS2, ACTR5, ACTR8, ACTRT3, ACVR1, ADCK5, ADGRB3, ADGRL1, ADH7, ADI1, ADIPOR2, ADO, ADORA2B, ADRB2, ADSS1, AFAP1L2, AFF1, AFG2B, AGAP4, AGFG1, AGK, AGO1, AHCYL2, AKAP1, AKAP17A, AKAP8, AKAP8L, AKIRIN1, AKIRIN2, AKNA, ALDH16A1, ALDH1B1, ALDH9A1, ALG1, ALKBH1, ALKBH5, AMMECR1L, AMN1, ANKRD36, ANKRD40, ANKRD46, ANKRD49, ANKRD54, ANKZF1, AP3D1, AP5Z1, APBB2, APRT, ARF1, ARF4, ARF5, ARFGAP1, ARFGAP2, ARFGEF2, ARFIP1, ARHGAP12, ARHGAP24, ARID4B, ARIH1, ARL1, ARL4D, ARL5B, ARL6IP4, ARL8B, ARMC1, ARMC5, ARMC7, ARMC9, ARPC4, ASB6, ASNS, ASNSD1, ASPSCR1, ASS1, ATF1, ATF5, ATG2A, ATG4A, ATG4B, ATG4D, ATL2, ATMIN, ATOH8, ATP13A2, ATP1B1, ATP5F1E, ATP5MG, ATP5MK, ATP6V0A2, ATP6V0B, ATP6V0C, ATP6V1B2, ATP6V1G1, ATP6V1H, ATPAF2, ATXN7L3, AVPI1, B3GALNT2, B3GNT2, B9D2, BACH2, BAG3, BAIAP2, BAK1, BAMBI, BBS4, BBS9, BCAP29, BCL11A, BCL7B, BCL7C, BCL9, BCL9L, BCLAF1, BECN1, BHLHE41, BICD1, BIN1, BLCAP, BLOC1S4, BLOC1S5, BMP6, BOD1, BPNT1, BRD10, BRD2, BRD7, BRD9, BRF2, BRMS1, BRPF1, BRPF3, BRSK1, BRWD1, BSDC1, BSG, BTF3, BTF3L4, BTG2, BTN2A1, BUD23, BUD31, BYSL, BZW2, C7, CA2, CARMIL1, CASP8, CBLL1, CBX4, CCDC110, CCDC117, CCDC12, CCDC126, CCDC127, CCDC137, CCDC51, CCDC91, CCL13, CCNJL, CCNL2, CCNO, CCNQ, CCNYL1, CCRL2, CCS, CCT5, CCT6A, CCT6B, CD163L1, CD2BP2, CD58, CD81, CD99L2, CDAN1, CDC34, CDC42EP1, CDC42EP2, CDC42SE1, CDC5L, CDK13, CDK14, CDK2AP2, CDK5, CDKL3, CDR2L, CDS2, CEBPZ, CEMIP2, CEP164, CEP68, CEP83, CERS2, CERT1, CES2, CGGBP1, CGRRF1, CHCHD5, CHCHD7, CHD1, CHD2, CHERP, CHMP1B, CHMP2A, CHPF2, CHRAC1, CHST2, CHST3, CLCF1, CLIP2, CLN3, CLP1, CLTA, CMAS, CMTR2, CNEP1R1, CNIH1, CNKSR3, CNOT12, CNOT7, CNPY2, COL27A1, COMMD10, COMMD6, COMMD8, COMT, COQ10A, COQ10B, COX11, COX5B, CPEB2, CPEB4, CRIP1, CRIPT, CRISP2, CRYAB, CSNK1A1, CSRNP1, CSRNP2, CYB5D1, CYB5R4, CYP4B1, CYTH2, DAP3, DAPK3, DAZAP2, DCAF12, DCLRE1B, DCTN4, DCUN1D3, DDA1, DDI2, DDX10, DDX19A, DDX24, DDX27, DDX47, DDX6, DECR2, DEDD, DEDD2, DEF8, DEGS1, DENND11, DEPTOR, DERL2, DERPC, DESI1, DET1, DEXI, DGAT1, DHDDS, DHX30, DHX34, DHX36, DHX38, DIP2B, DIP2C, DIPK1A, DIS3, DNAJA4, DNAJB11, DNAJB4, DNAJB6, DNAJB9, DNAJC14, DNAJC17, DNAJC24, DNAJC3, DNPEP, DOCK5, DOHH, DOLPP1, DPF2, DPM1, DRC9, DSTYK, DUS1L, DUSP14, DYNC1LI2, DYNLL1, DYNLL2, DYRK1A, DYRK3, E2F6, E4F1, EAF1, ECE2, ECH1, ECHDC1, ECI1, EEF1B2, EEF1G, EEF2, EEIG1, EFCAB14, EFHD1, EFNB2, EGFR, EGLN2, EI24, EID3, EIF2S1, EIF2S3, EIF3B, EIF3C, EIF3CL, EIF3G, EIF3J, EIF3M, EIF4A3, EIF4EBP2, EIF4G2, ELF2, ELK1, ELL, ELMO2, ELOA, ELOF1, ELOVL4, EML1, ENDOD1, ENDOG, ENTPD6, ENTPD7, EP300, EPAS1, EPHX1, ERCC1, ERCC8, ERF, ERFE, ERGIC3, ERN1, ERP29, ETNK1, ETS2, EWSR1, EXOSC1, EXOSC4, EXOSC5, F8A1, FADS3, FAM133B, FAM161A, FAM32A, FAM53B, FAM53C, FAM86B1, FAM89B, FAM91A1, FANCC, FAS, FASTKD5, FAT1, FBRS, FBXL12, FBXL14, FBXL17, FBXO28, FBXO30, FBXO31, FBXO33, FECH, FEM1A, FGD1, FHIP1B, FHIT, FHL3, FIZ1, FKBP10, FKBP15, FKBP4, FKRP, FLYWCH2, FNIP1, FOSB, FOXC1, FOXD4, FOXD4L1, FOXF2, FRG1, FRMD8, FSCN1, FTSJ3, FURIN, FXN, FXR2, FYN, FZD1, FZD7, GAS1, GATA2, GATAD2A, GATAD2B, GATC, GCC1, GCDH, GCLC, GCLM, GDAP1, GEM, GFM2, GFOD2, GFPT2, GJA3, GJC2, GLB1, GLS, GLT8D2, GMPPB, GNA11, GNA12, GNB2, GNL2, GNPNAT1, GOLM1, GOLPH3, GOLT1B, GORAB, GORASP1, GOT1, GPATCH3, GPER1, GPHRA, GPHRB, GPNMB, GPR137B, GPR3, GPR63, GRAMD1B, GRB10, GRB2, GRM2, GRPEL1, GRWD1, GTF2B, GTF2F1, GTF2H1, GTF2H2, GTF2IRD1, GTF3C4, H2AC1, H4C15, H4C8, HACL2, HADHA, HARS2, HBEGF, HCCS, HCFC2, HDAC4, HEMK2, HERC6, HERPUD2, HES1, HES4, HES6, HEYL, HIC2, HIF1A, HIF1AN, HIVEP1, HLA-DMA, HMOX1, HNRNPF, HNRNPLL, HNRNPUL1, HOMER1, HOXD1, HPS6, HSCB, HSD17B10, HSDL1, HSP90AB1, HSPA13, HSPA1A, HSPA8, HSPB1, HSPB8, HSPBAP1, ID2, ID3, IER2, IFI6, IFNAR2, IFNGR1, IFRD1, IFT20, IFT57, IGFBP5, IKBIP, IL11, IL12A, IL4I1, IL6ST, ILK, ILKAP, IMPDH2, ING2, INPP1, INPP5E, INTS4, INTS5, INTS7, INTU, IP6K2, IPO13, IPPK, IQCK, IRF7, ISCA1, ISCU, ISG20, ISL2, ITFG2, ITGB2, ITPR1, ITPRIPL2, JAG1, JARID2, JMJD4, JMY, JPT1, JRK, JTB, KANSL1, KAZALD1, KBTBD2, KBTBD8, KCNG1, KCTD11, KCTD15, KCTD18, KCTD5, KCTD6, KDM2A, KEAP1, KGD4, KIF1B, KIF1C, KIF2A, KIF7, KITLG, KLF10, KLHL18, KLHL21, KLHL29, KPNA4, KPNA5, KRABD3, KRIT1, KRT17, KRT86, KTI12, LAMTOR3, LAMTOR5, LANCL2, LARP4, LEMD3, LEO1, LEPROTL1, LGALS3, LGMN, LHFPL7, LIMS1, LMCD1, LMO2, LRPPRC, LRRC23, LRRC3, LRRC47, LRRC59, LRWD1, LSG1, LUZP1, LY96, LYPD6, LYSMD2, MACO1, MACROD1, MAD2L1BP, MAF1, MAFG, MAMLD1, MAN1A2, MAN2C1, MANF, MAP1LC3B, MAP2K4, MAP3K2, MAP3K4, MAP3K7, MAP7D1, MAPK6, MAPKAPK2, MAPKAPK5, MARCKSL1, MARK3, MARS2, MAST4, MATN2, MAVS, MBLAC2, MBOAT2, MBOAT7, MCAT, MCOLN1, MCRIP1, MED1, MED10, MED19, MED25, MED29, MED31, MEPCE, METAP1D, METAP2, METTL2A, MEX3B, MFAP3, MFSD8, MGA, MGAT1, MGAT2, MGAT4B, MIB2, MICALL1, MICU1, MID1IP1, MIDN, MIGA2, MINDY1, MINPP1, MKNK2, MKRN2, MLF1, MLF2, MLKL, MMP1, MMP10, MMP15, MMP9, MN1, MOB1A, MOB4, MORC3, MOSPD1, MPI, MPPE1, MPV17L2, MRFAP1, MRFAP1L1, MRM2, MRPL27, MRPL30, MRPL32, MRPL41, MRPL45, MRPL49, MRPL58, MRPS12, MRPS18A, MRPS24, MRPS34, MRPS35, MSX1, MSX2, MTA2, MTARC2, MTCH1, MTF2, MTG1, MTHFD2L, MTM1, MTMR9, MTRF1, MTRF1L, MTRR, MUL1, MXD1, MYBBP1A, MYD88, MYL5, MYLIP, MYPOP, NAA16, NAA35, NAA60, NAB2, NACC2, NADK, NADSYN1, NANOS3, NANS, NAP1L1, NAPA, NARS1, NAT9, NCDN, NDEL1, NDST2, NDUFB10, NDUFC2, NDUFS2, NECAB3, NECAP1, NEU1, NEURL2, NEURL4, NFKBIE, NFXL1, NGDN, NHERF1, NHLRC2, NIFK, NKIRAS1, NKRF, NME2, NME6, NMNAT1, NOC2L, NOCT, NOL3, NOL7, NOL9, NOMO1, NOMO2, NOMO3, NOP14, NOP2, NOP58, NOSIP, NPDC1, NPLOC4, NR2F1, NR4A2, NRBF2, NRBP1, NRCAM, NRP2, NSA2, NSRP1, NT5C3B, NTN4, NUDT16, NUDT19, NUMBL, NUP98, NXF1, NXT2, OAF, OASL, OAT, OPLAH, ORAI1, ORC4, ORMDL1, OS9, OSBPL11, OSGEPL1, OSGIN1, OSTC, OVGP1, P2RY11, PABIR1, PABPC1, PABPC3, PABPC4, PACC1, PAFAH1B2, PANX1, PAQR3, PARL, PAX6, PCMT1, PCNX2, PCTP, PDE7A, PDRG1, PDZD8, PEA15, PEDS1, PEDS1-UBE2V1, PELI2, PELO, PEX13, PEX5, PFKFB3, PGBD1, PGBD2, PHAX, PHB2, PHF14, PHF23, PHF5A, PHGDH, PHLDA2, PHLDA3, PHRF1, PI4K2A, PIAS4, PID1, PIGH, PIGT, PIK3CA, PIM2, PINX1, PIP4K2B, PIP4P1, PIP5K1C, PITPNA, PITPNC1, PLA2G15, PLAA, PLAAT4, PLCL2, PLEKHF1, PLEKHF2, PLEKHG2, PLEKHM1, PLEKHO2, PLPP1, PLPP4, PLRG1, PLTP, PLXNA3, PMM2, PMP22, PNO1, PNPLA7, PNPLA8, POGLUT1, POLDIP2, POLDIP3, POLG, POLH, POLR1F, POLR1G, POLR2A, POLR2C, POLR2J2, POLR2K, POLR3C, POM121, POMT2, POP1, POP4, POR, POTEM, POU3F2, PPAN, PPFIA1, PPFIA4, PPIF, PPM1B, PPM1D, PPME1, PPP1R11, PPP1R8, PPP2CA, PPP2CB, PPP2R5A, PPP2R5B, PPP3CC, PPP4R3A, PPP4R3B, PPT2, PQBP1, PRCC, PRDM4, PRDX2, PREB, PREP, PRG2, PRKAB1, PRKAG1, PRKCD, PRNP, PRPF18, PRPF6, PRPSAP1, PRRT3, PRSS53, PSAT1, PSEN2, PSMA3, PSMA5, PSMB4, PSMB8, PSMB9, PSMC6, PSMD9, PSME2, PSMG3, PSPC1, PSTK, PTCD1, PTHLH, PTP4A1, PTPN1, PTPN12, PTPRE, PUM1, PUS3, PXYLP1, PYGB, PYM1, QDPR, RAB18, RAB33B, RAB35, RAB5C, RAB7A, RAB9A, RAD1, RAD9A, RAE1, RAF1, RALGAPA1, RAMAC, RANBP10, RANBP3, RAP1B, RAP2A, RAPGEF2, RARS2, RAVER1, RBBP5, RBCK1, RBM14, RBM18, RBM22, RBM38, RBM39, RBM4, RBM41, RBM42, RBM4B, RBMX2, RBSN, RCBTB2, RCE1, RCL1, RCN1, RDH10, REEP6, RETREG2, REXO1, RFXAP, RGMA, RGP1, RGS2, RGS8, RHBDD2, RHBDD3, RHBG, RHOB, RIC8A, RIC8B, RINT1, RIOX2, RIPOR2, RIT1, RNASEH2C, RND3, RNF11, RNF114, RNF115, RNF126, RNF13, RNF144A, RNF145, RNF149, RNF169, RNF181, RNF19A, RNF40, RNF8, RNFT1, RNPC3, RNPS1, RP9, RPAP3, RPF1, RPL12, RPL13, RPL14, RPL15, RPL17, RPL28, RPL32, RPL34, RPL36, RPL4, RPP38, RPRD1B, RPS19BP1, RPS6KB2, RPS9, RPUSD1, RPUSD2, RRAD, RRAGB, RRAGC, RRN3, RRP12, RRP8, RRP9, RSAD1, RSL1D1, RUFY3, RUNDC1, RUNX3, RWDD1, RWDD4, S100A2, SAFB2, SAMD8, SAP18, SAR1A, SAR1B, SARAF, SARNP, SARS2, SAXO6, SCAF4, SCAPER, SCARF2, SCNM1, SCNN1D, SCO2, SCRIB, SCYL2, SDC2, SDF2, SDHAF1, SEC11A, SELENOK, SELENOS, SEMA3B, SEMA3F, SENP5, SENP6, SERF1B, SERPINB8, SERPINH1, SERPINI1, SERTAD1, SESN2, SETD1A, SETD1B, SF1, SF3A1, SF3B6, SFMBT1, SFXN5, SGF29, SH3RF1, SH3YL1, SHB, SHC1, SHLD2, SHMT2, SHQ1, SIGMAR1, SIN3A, SIRAL1, SIRAL2, SIRPB1, SIRT1, SKAP1, SKI, SKP1, SLC10A3, SLC1A1, SLC1A4, SLC1A5, SLC22A4, SLC25A3, SLC25A38, SLC25A4, SLC25A44, SLC25A46, SLC25A6, SLC2A8, SLC30A1, SLC31A2, SLC33A1, SLC35A2, SLC35B1, SLC35E4, SLC36A1, SLC38A12, SLC39A3, SLC39A9, SLC3A2, SLC41A1, SLC43A2, SLC46A3, SLC4A2, SLC52A2, SLC61A1, SLC6A12, SLC7A11, SLC9A1, SLFN12, SLU7, SMAD4, SMAD9, SMPDL3A, SNAP47, SNAPC2, SNAPC4, SNIP1, SNN, SNRNP27, SNRPB2, SNRPN, SNTA1, SNU13, SNX1, SNX11, SNX12, SNX15, SNX3, SNX4, SOCS5, SON, SOWAHC, SOX13, SOX17, SP3, SPAG9, SPANXN2, SPART, SPAST, SPATA2, SPATA2L, SPCS3, SPG7, SPHK1, SPHK2, SPIN3, SPPL2A, SPSB1, SPTY2D1, SRCAP, SRF, SRFBP1, SRP54, SRP68, SRPRA, SRPRB, SRRD, SRSF6, SRXN1, SSBP1, SSR2, ST13, ST3GAL1, ST6GALNAC4, ST6GALNAC6, ST7, STAM, STBD1, STIMATE, STK24, STK35, STK40, STOML2, STUB1, STX11, STX12, STX3, STX5, STX6, STX8, SUGP1, SUGT1, SUPT5H, SUPV3L1, SURF1, SURF4, SUSD6, SYNC, SYNM, SYS1, SYVN1, TACC2, TACSTD2, TADA1, TADA2A, TADA2B, TAF10, TAF13, TAF6L, TAGLN, TAP1, TAPBPL, TARBP2, TATDN3, TBC1D10B, TBC1D13, TBC1D20, TBCC, TBCCD1, TBK1, TBL2, TBP, TBPL1, TBX2, TCEAL1, TCP11L2, TCTN1, TDG, TENT4B, TENT5A, TENT5C, TERF2IP, TESK1, TFB2M, TFIP11, TGS1, THAP1, THUMPD1, THYN1, TIAL1, TICAM2, TIMM17A, TIMM22, TIMM44, TJAP1, TLE1, TM4SF19, TMBIM6, TMCO1, TMED5, TMEM107, TMEM115, TMEM120A, TMEM127, TMEM128, TMEM150A, TMEM156, TMEM170A, TMEM178A, TMEM183A, TMEM184C, TMEM185A, TMEM201, TMEM216, TMEM222, TMEM39A, TMEM41A, TMEM43, TMEM64, TMEM67, TMEM87A, TMEM94, TMEM9B, TMOD2, TMTC4, TNFRSF10A, TNFRSF10B, TNFRSF10D, TNFSF13B, TNFSF9, TNPO1, TOB1, TOB2, TOE1, TOGARAM1, TOLLIP, TOP1MT, TOR1A, TOR1AIP1, TOR1AIP2, TOR1B, TOX4, TP53INP1, TPBG, TPK1, TRAF2, TRAF3, TRAF6, TRAM1, TRAPPC10, TRAPPC3, TRIAP1, TRIB1, TRIM13, TRIM2, TRIM28, TRIM32, TRIM41, TRIM45, TRIM61, TRIML2, TRIT1, TRMT10C, TRMT6, TRNT1, TRUB2, TSC22D2, TSC22D3, TSHZ1, TSKU, TSPAN10, TSPYL1, TSSC4, TTC12, TTC17, TTC23, TTC24, TTC8, TTPAL, TUBB2A, TUBB3, TUSC2, TWF1, TWF2, TWIST2, TXNL1, TYSND1, UAP1L1, UBA5, UBALD1, UBAP1, UBAP2, UBASH3B, UBB, UBE2A, UBE2D2, UBE2H, UBE2L3, UBE2O, UBE2Q1, UBE2Z, UBE3A, UBFD1, UBP1, UBQLN1, UBQLN2, UBR3, UBTD1, UBTD2, UBXN1, UFC1, UFD1, UFM1, UGDH, ULBP2, UMPS, UNC119, UNC13D, UPF1, UPF2, UPF3B, UPRT, URGCP, USE1, USF1, USP25, USP30, USP38, USP42, USP53, UTP11, UTP14A, UTP3, VCF1, VMA12, VMA22, VPS18, VPS33A, VPS33B, VPS37A, VPS4A, VTI1B, WAC, WAPL, WARS1, WDR25, WDR35, WDR37, WDR45, WDR45B, WDR47, WDR55, WDR73, WDR74, WHRN, WIPF1, WIPI2, WLS, WT1, WTIP, WWTR1, YIPF1, YME1L1, YRDC, YTHDC2, YTHDF2, YWHAG, ZBED4, ZBTB10, ZBTB2, ZBTB3, ZBTB34, ZBTB44, ZBTB45, ZBTB8A, ZC2HC1C, ZC3H18, ZC3H8, ZC3HAV1, ZCCHC9, ZDHHC12, ZDHHC24, ZFAND2A, ZFAND5, ZFP36L2, ZFP69B, ZFPM1, ZFYVE19, ZKSCAN2, ZMYM5, ZNF17, ZNF174, ZNF195, ZNF200, ZNF211, ZNF254, ZNF263, ZNF275, ZNF281, ZNF283, ZNF296, ZNF317, ZNF319, ZNF322, ZNF324, ZNF326, ZNF329, ZNF34, ZNF341, ZNF35, ZNF358, ZNF408, ZNF410, ZNF415, ZNF425, ZNF488, ZNF550, ZNF559, ZNF565, ZNF576, ZNF593, ZNF613, ZNF614, ZNF615, ZNF622, ZNF627, ZNF644, ZNF649, ZNF668, ZNF697, ZNF700, ZNF706, ZNF707, ZNF746, ZNF777, ZNF784, ZNF787, ZNF800, ZNF816, ZNF830, ZNF91, ZNFX1, ZNG1F, ZNHIT2, ZNHIT3, ZRANB1, ZSCAN32, ZZZ3

Column: oncotarget-09-35676-s002.xlsx-GMM_class_membership-Unnamed_8
Caption: In particular, TXNIP was the top outlier in our ovarian cancer cell line (HEYA8, **Supplementary Table 1**)
Genes (205): ACAT2, ADM, AGAP1, AHNAK2, ALDH1A3, ANLN, APOBEC3B, ARHGAP22, ARHGDIB, ASF1B, ASPM, ATAD2, AURKA, AURKB, BHLHE40, BIRC5, BNIP3, BUB1, CCN1, CCNA2, CCNB1, CCNB2, CCNE2, CCNF, CD55, CDC20, CDC45, CDCA3, CDCA5, CDCA7, CDCA8, CDH5, CDKN3, CDT1, CENPA, CENPE, CENPF, CENPK, CEP55, CHAF1B, CKAP2L, CKS1B, CLDN1, CSF2, CTNNAL1, CXCL1, CXCL2, CXCL8, CXCR4, DDIT4, DHRS3, DLGAP5, DNMT1, DSCC1, DTL, DUSP1, E2F2, ECT2, ENO2, EPHB1, ESM1, F3, FAM111A, FANCG, FANCI, FBXO5, FDFT1, FEN1, FOXM1, G0S2, GBP2, GFOD1, GINS2, GPSM2, GREM1, H1-0, H4C3, HJURP, HMGB2, HMGCS1, HMMR, HNRNPA3, IER3, IGF2BP3, IL1A, IL1B, INSIG1, KIF11, KIF14, KIF15, KIF20A, KIF20B, KIF22, KIF2C, KIF4A, KIFC1, KNTC1, LDLR, LIMCH1, LMNB1, LOXL4, LPP, MAD2L1, MAMDC2, MCM10, MCM2, MCM3, MCM4, MCM5, MCM6, MECOM, MELK, MET, MLPH, MSMO1, MTSS1, MYH10, NAV2, NBPF20, NBPF8, NCAPD2, NCAPG, NDC80, NEK2, NFE2L3, NFIB, NMT2, NOX4, NPC1, NTNG1, NUF2, NUSAP1, OIP5, P3H2, PAQR4, PAX8, PBK, PCLAF, PDGFC, PFKFB4, PIGV, PLAU, PLK1, PLK4, POC1A, POLA2, POLE2, POLQ, PPP1R13L, PRC1, PRDM8, PRICKLE1, PRIM1, PRR11, PTPRK, PTTG1, RAD51AP1, RASD1, RASSF7, RBPJ, RFC4, RPL39L, RRM1, RRM2, SACK1D, SFRP1, SHROOM3, SLC16A6, SLC25A10, SLC2A3, SLCO4A1, SMC4, SNF8, SNRPA1, SPC24, SQLE, STAMBPL1, STC1, STK39, TACC3, TBC1D2, TENM4, TGFA, TIMELESS, TIPARP, TK1, TM4SF18, TMEM106C, TMEM71, TNC, TNF, TNFRSF6B, TNS3, TOP2A, TPX2, TRIP13, TROAP, TSPAN5, TTK, TXNIP, UBE2C, UBE2T, UHRF1, ZBTB20, ZNF395

Column: oncotarget-09-35676-s002.xlsx-GMM_class_membership-Unnamed_9
Caption: In particular, TXNIP was the top outlier in our ovarian cancer cell line (HEYA8, **Supplementary Table 1**)
Genes (654): AARS1, ABCB7, ABHD8, ABRAXAS1, ABTB1, ACAD11, ACSL1, ACSL3, ACTA2, ACTR2, ADAM8, ADCK2, AEBP1, AGGF1, AGPAT5, AGRN, AHNAK, AK3, AKAP12, AKAP13, AKR1A1, ALCAM, ALDOA, ALOX5AP, ALPK2, ALPP, ANGPTL2, ANKRD28, ANKRD37, ANPEP, ANTXR1, ANXA2, ANXA3, APP, ARAP3, ARHGAP19, ARHGAP30, ARHGEF17, ARL6IP6, ARRDC3, ASAP1, ASAP2, ATF4, ATG7, ATM, ATP6V1A, ATXN1, BAIAP2L1, BAZ2B, BBS2, BBX, BCKDHA, BCL2L1, BCL3, BCL6, BEX4, BIRC3, BLZF1, BMP2, BNC2, BNIP3L, BTG1, C2CD5, C9, CACNA2D4, CACNB3, CAMK2N1, CAPRIN1, CARD10, CARHSP1, CARS1, CATSPER1, CAV1, CAV2, CAVIN2, CBLB, CBS, CBX7, CCBE1, CCDC125, CCDC14, CCDC28A, CCDC71, CCL20, CCN2, CCNG1, CD46, CD47, CD68, CD9, CDA, CDC14B, CDC42EP3, CDC42EP5, CDCA7L, CDCP1, CDH2, CDH4, CDK19, CDKN1B, CEBPD, CELSR3, CETN3, CFLAR, CHN1, CITED2, CITED4, CKB, CLCN6, CLIC3, CLIC4, CLK1, CMTM7, CNTNAP1, COG6, COL5A2, COL7A1, COLEC12, CPE, CPNE3, CRACR2B, CRBN, CREB3L2, CRIM1, CSNK1E, CST3, CTDSP2, CTHRC1, CTSZ, CUL4B, CYRIA, CYTH3, D2HGDH, DAP, DARS1, DBNDD1, DCAF7, DCLK1, DCP2, DDAH1, DDB2, DEK, DENND2A, DENND3, DHCR24, DHCR7, DHPS, DHX32, DIAPH2, DKK1, DKK3, DLC1, DLG4, DMC1, DNTTIP1, DOCK6, DPYD, DPYSL2, DSG2, DUSP19, DUSP6, DYNLT2B, DYSF, E2F5, EBI3, EBP, ECHDC2, EDN1, EFHC1, EFHD2, EFNA1, EHD4, EID2B, EIF2AK4, EIF2B2, EIF4A2, ELOVL6, EML4, ENG, ENSA, EPHA2, EPRS1, EPS8, ERAP2, ERRFI1, ESYT2, ETV4, ETV6, EXT1, FAM107B, FAM149B1, FAM162A, FAM167A, FAM20C, FAM24B, FAM3C, FAM43A, FASN, FBN2, FBXO32, FCHSD2, FDPS, FGFBP1, FILIP1L, FKTN, FLNB, FMC1, FN1, FNDC3B, FNTA, FOSL1, FOXN3, FOXO1, FOXQ1, FRMD4A, FRMD6, FSTL1, FUT8, FYCO1, FZD2, FZD6, GABARAP, GABARAPL1, GAD1, GADD45B, GBE1, GDF15, GJA1, GLRX, GLUD1, GMFG, GOLGA8B, GOLGB1, GPI, GPR162, GPX3, GPX8, GRAMD1A, GRAMD2B, GRK5, GSDMB, GSDME, GSE1, H1-10, H1-2, H2AC19, H2AC20, HACD4, HAGH, HBP1, HCFC1R1, HEG1, HIBADH, HIVEP2, HK2, HLA-B, HLA-E, HMGCR, HNRNPC, HNRNPDL, HOXB5, HOXB8, HSD11B1, HSD17B11, HSD17B2, HSD17B7, HSPA6, IAH1, IARS2, ICA1, ICAM2, IDH1, IDI1, IFI27L1, IGFBP7, IL32, IL6, INO80C, INPP4B, INSIG2, IQGAP1, IRAK2, IRF2BP2, IRS1, ITCH, ITGA10, ITGA2, ITGA6, ITPR3, JAZF1, JMJD1C, KANK2, KATNIP, KCNJ2, KCTD14, KCTD20, KCTD3, KDM3A, KIAA1671, KISS1, KLF2, KLF6, KLF9, KLHDC2, KLHL12, KLHL24, KLHL36, KRT8, KRT80, KYAT1, LAMA4, LAMA5, LAMB1, LAMB2, LAMC1, LAMC2, LANCL1, LAYN, LBH, LDHA, LDOC1, LEMD1, LEPROT, LETMD1, LIMA1, LMBRD1, LMO4, LMO7, LOX, LPAR1, LPAR5, LPIN1, LRATD2, LRP11, LRP5, LRRC32, LRRC8A, LTB, LUC7L3, LXN, MAGED1, MAGEF1, MAGT1, MAP3K5, MAP4K2, MAP4K4, MAP7D1, MAPK3, MAPK8IP3, MBNL1, MBNL2, MDC1, MFGE8, MGLL, MMD, MMS19, MNAT1, MOGS, MPDZ, MRPS6, MST1, MT1A, MT1E, MT1G, MT1X, MT2A, MTA1, MTHFD1L, MTHFD2, MTMR4, MTR, MYADM, MYLK, MYO18A, MYOF, NAMPT, NAV1, NCALD, NCKIPSD, NCOR2, NDE1, NDRG1, NEDD4L, NFIL3, NFIX, NFKBIZ, NIBAN2, NINJ1, NLRP8, NMI, NNMT, NOTCH1, NR1H3, NRIP1, NTSR1, NUAK1, NUCKS1, NUDT7, NUMA1, OCEL1, OGA, OPTN, OSBPL10, OSBPL5, OSCAR, OXR1, P4HA1, PABPC4L, PAM, PAN2, PAPSS2, PAWR, PCCA, PCMTD1, PCMTD2, PDCD11, PDGFB, PDIA5, PDLIM1, PDP1, PDPN, PEAR1, PERP, PFKP, PGAM1, PGAM4, PGF, PGK1, PGM1, PHACTR2, PHF11, PHF21A, PHF3, PHIP, PHLDA1, PHLDB1, PIK3CD, PIK3IP1, PIM1, PINK1, PIP4K2B, PJA2, PLA2G4C, PLAAT3, PLAC8, PLAT, PLCB4, PLCG2, PLD1, PLEKHA5, PLEKHG3, PLOD1, PLOD2, PLPP3, PLSCR1, PLSCR4, POC1B, POLM, POLR3GL, PPM1M, PRKCA, PRKCH, PRKCI, PRORP, PSMG2, PTBP3, PTPRB, PTPRF, PTPRR, PXDN, QPCT, QPRT, QTGAL, RAB3GAP2, RAC2, RAD23A, RALGDS, RANGAP1, RB1, RB1CC1, RBM33, RFTN1, RGL1, RGS10, RHBDF1, RHBDF2, RHOBTB3, RHPN2, RIPK2, RIPOR1, RPRML, RRAS, RRAS2, RRM2B, RWDD2A, S100A10, S100A4, SASH1, SAT1, SC5D, SCAMP1, SCD, SCHIP1, SCRN1, SEC14L1, SEMA3C, SEMA4B, SEMA4D, SERPINB1, SERPINB7, SERTAD2, SF3B3, SGK1, SGSM2, SH3D19, SH3RF3, SHROOM4, SHTN1, SIGLEC15, SINHCAF, SIPA1, SIX4, SKAP2, SKIC3, SLAIN1, SLC15A4, SLC25A37, SLC25A51, SLC2A1, SLC2A14, SLC35A5, SLC38A1, SLC39A10, SLC44A1, SLC44A2, SLC4A7, SLC50A1, SLC5A3, SLCO1B3, SMAD3, SMARCA1, SMS, SNCA, SNCAIP, SNRNP70, SNRPA, SOD2, SORT1, SOX4, SPACA6, SPAG4, SPIDR, SPOCK1, SPRY2, SPSB3, SRPK1, SSR3, STARD8, STAT1, STAT2, STAU2, STC2, STING1, STN1, STX16, SUCLG2, SUN1, SUN2, SUN3, SUSD1, SWAP70, SYT11, TANC2, TBC1D15, TBC1D4, TBC1D8, TCF4, TEF, TFB1M, TFPI, THBS1, TICAM1, TIMP3, TM4SF1, TMBIM1, TMC6, TMEM158, TMEM17, TMEM170B, TMEM187, TMEM42, TMEM44, TMEM45A, TMEM91, TNFAIP2, TNFRSF11B, TNFRSF14, TNFRSF21, TNFRSF4, TNIP1, TOP2B, TPM2, TRABD, TRAM2, TRPT1, TSC22D1, TSPAN14, TUBGCP2, UBALD2, UBE2E2, UBE2J1, UBL3, UGCG, USP49, VASN, VAV2, VCAN, VEGFC, VEZF1, VOPP1, VPS13A, VSTM1, VWF, WDFY1, WDR19, WDR54, WIPI1, WNT7A, WSB1, XPNPEP3, XRCC1, XRN1, YEATS2, YOD1, YPEL2, YPEL3, ZCCHC7, ZDHHC7, ZDHHC8, ZFHX3, ZFP36, ZFP36L1, ZHX3, ZMYND8, ZNF14, ZNF277, ZNF467, ZNF486, ZNF532, ZNF581, ZNF679, ZNF738, ZNF83, ZYG11B
